Paper: PMC3053315
Gene lists read by software from the paper's tables and supplementary files (Rummagene). Names were converted to human gene symbols, whatever the organism studied; row order is not kept.

Column: pcbi.1001105.s005.xls-Table_PreTreatment_Significant-Sym
Caption: 78 transcripts from the untreated network ensemble (see **Table S1**)  Significant transcripts identified from untreated network ensemble. Transcripts from the untreated network ensemble were predicted to significantly modulate any of the DAS28 component scores (p<0.05).(0.03 MB XLS)  Click here for additional data file
Genes (64): LUC7L3, TRAPPC5, NFIL3, TUBB1, IL32, NBPF1, RUNX1, PITPNA, ZC3H4, ETS1, DAZAP1, CHERP, PCSK7, STAT3, CERS5, SPARC, PRMT2IP, XPO6, CTSC, COX5B, TREML1, RTN3, LAMP2, DPYSL2, PSMB9, CLU, ILK, MXD1, CFLAR, GLT1D1, IMPDH1, PLAAT4, HLA-E, NT5C2, EIF4A2, MAPK14, ITK, RPS19, WARS1, MYADM, GATAD2B, PCGF3, KHDRBS1, MAPKAP1, SSH2, N4BP1, STK24, SMAP2, LRP10, MBNL1, DOK3, FLOT2, RALY, EIF4G2, RNASE3, RFFL, RHOG, RHOA, IKZF1, DYSF, MTMR1, IRF2BPL, FNBP1, PCBP1

Column: pcbi.1001105.s006.xls-Table_PostTreatment_Significant-Sym
Caption: (see Table S1) and 97 transcripts from the TNF-α blocker treated network ensemble (see **Table S2**)  Significant transcripts identified from the TNF-α blocker treated network ensemble. Transcripts from theTNF-α blocker treated network ensemble were predicted to significantly modulate any of the DAS28 component scores (p<0.05).(0.03 MB XLS)  Click here for additional data file
Genes (84): OSGEP, MGST3, METTL3, EXT1, NCF4, ESYT1, PNISR, TSPAN33, FGL2, SLC6A6, EXOSC6, LUC7L3, RTN3, DOCK8, RPS2, KPNB1, MMP9, KDM6B, EDF1, SLC25A44, DYSF, COX18, MKNK1, CHCHD2, WIPF2, LILRB3, ARRB2, EIF3D, NCOA1, CRISPLD2, CLINT1, PSMD4, PTBP1, ACAP2, CFLAR, CCNL1, ACSL1, CACUL1, ARHGAP25, USP15, VAPA, SUB1, GTF3A, SMARCD2, GSTO1, MTARC1, MED13L, BASP1, SEC14L1, SRSF10, PRDM2, REPS2, RAP2C, ABHD5, USP10, CPVL, HLA-DPB1, GON4L, ATP6AP2, PLEKHB2, SUPT4H1, XPO6, NUCKS1, SMCHD1, DPYD, INHBC, EID1, ANXA1, LRRFIP2, RNF6, MBNL1, CD86, LANCL1, EIF3F, CORO1C, MBP, TRAF3IP3, NDE1, BCL6, RAD23A, TMEM14C, HNRNPA2B1, TNRC6B, BUB3
